Paper: PMC10583239
Gene lists read by software from the paper's tables and supplementary files (Rummagene). Names were converted to human gene symbols, whatever the organism studied; row order is not kept.

Column: PSP4-12-1553-s002.docx-0-Enzyme
Caption: Table S2  Click here for additional data file
Genes (7): CYP2C9, CYP2C8, CYP2C19, CYP2D6, CYP2B6, CYP3A4, CYP1A2

Column: PSP4-12-1553-s005.docx-0-CYP_Isoform_100_pmol_mL
Caption: Table S1  Click here for additional data file
Genes (10): CYP2C9, CYP2C19, CYP3A4, CYP2C8, CYP1A2, CYP3A5, CYP2A6, CYP2D6, CYP2E1, CYP2B6
